Source: Rummagene, which extracts columns of genes from supplementary tables. Genes are given as human symbols even where the study used another organism, and not in the table's order.

Genes (44): PNLIP LEP SLC6A3 GSK3A HIP1R LEPROT EPO CRP HTR1D SLC6A4 PYY LEPR ADRA2B TARS1 CNR1 CPN1 MTR SLC6A2 HIP1 KCNC1 IL1RN GCG SREBF1 HTR1E CFB HTR1F NPY UBL4A GHRL HTR7 POLM BHMT CYP3A4 MTHFR AGRP BHMT2 GNB3 CITED1 RETN MC4R GSK3B HTR1B HTR1A INS-IGF2
Column: 13321_2015_77_MOESM2_ESM.xls-CID000005210_150_4_list-Gene_Symbol

Genes (36): RNASE1 REN TSPO GYG1 ALPP LYZ CDK11B HTR1A ACE THNSL2 COPG1 KCNV2 HMGCLL1 ALPL AK3 CDK10 THNSL1 ALPG AK8 HMOX1 AK5 GLS KDR ALB AK2 KCNG3 AK1 HMGCL TEK GLS2 KCNG4 CMPK1 CDK11A HTR2A KCNB1 AK9
Column: 13321_2015_77_MOESM1_ESM.xls-CID000444266-Gene_Symbol

Paper: PMC4466364
